Paper: PMC2875220
Gene lists read by software from the paper's tables and supplementary files (Rummagene). Names were converted to human gene symbols, whatever the organism studied; row order is not kept.

Column: 1471-2407-10-202-S4.XLS-Mann-Whitney_Tumors_vs_Normal-Column_ID; 1471-2407-10-202-S4.XLS-Mann-Whitney_Poor_vs_Good-Column_ID; 1471-2407-10-202-S4.XLS-ANOVA-Column_ID
Caption: fold change differences between groups were obtained using the 1-way ANOVA tool (Additional file **4**)  Additional file 4Detailed results of the statistical analyses of gene expression. Tables represent values calculated using Mann-Whitney and 1-way ANOVA statistical analyses respectively  Click here for file
Genes (15): BMP2, CCNB1, CDC5L, CDKN1A, DOCK5, FOS, IBSP, LSAMP, MYC, RB1, RECQL4, RUNX2, SPP1, TNFRSF10A, TP53
